Source: Rummagene, which extracts columns of genes from supplementary tables. Genes are given as human symbols even where the study used another organism, and not in the table's order.

Genes (11): TSHZ3, PDCD1LG2, FBXW7, CHMP1A, CSK, ALPK3, CHD4, SPATA2, SPOPL, F5, CR1L
Column: SupplementaryTable5RNAseqGroupAvs118.xlsx-GSEA-GO-Unnamed_271
Caption: The PBMC transcriptome data from the CF (**Supplementary Table 5**)

Genes (10): FRY, FLOT2, CCRL2, SH3BP2, GPAT3, RASSF2, CDK16, LITAF, CDK14, UBAP1
Column: SupplementaryTable5RNAseqGroupAvs118.xlsx-GSEA-GO-Unnamed_272
Caption: The PBMC transcriptome data from the CF (**Supplementary Table 5**)

Genes (8): GRK6, STX11, IL17C, EPHB1, PRKD2, TSPO, TAF13, PDLIM4
Column: SupplementaryTable5RNAseqGroupAvs118.xlsx-GSEA-GO-Unnamed_273
Caption: The PBMC transcriptome data from the CF (**Supplementary Table 5**)

Genes (6): LY96, CACNA1D, RABGEF1, CFLAR, MAPK8IP1, DAPK2
Column: SupplementaryTable5RNAseqGroupAvs118.xlsx-GSEA-GO-Unnamed_274
Caption: The PBMC transcriptome data from the CF (**Supplementary Table 5**)

Genes (6): PDE4B, MPP1, FLOT1, RALB, VSIR, TUBA1A
Column: SupplementaryTable5RNAseqGroupAvs118.xlsx-GSEA-GO-Unnamed_275
Caption: The PBMC transcriptome data from the CF (**Supplementary Table 5**)

Genes (6): MYH10, TRIB1, SH2B2, SNX20, UBE2D3, EFNB2
Column: SupplementaryTable5RNAseqGroupAvs118.xlsx-GSEA-GO-Unnamed_276
Caption: The PBMC transcriptome data from the CF (**Supplementary Table 5**)

Genes (6): DDIT3, CREBBP, SLC66A1, RAB33B, PDCD1, BTNL8
Column: SupplementaryTable5RNAseqGroupAvs118.xlsx-GSEA-GO-Unnamed_277
Caption: The PBMC transcriptome data from the CF (**Supplementary Table 5**)

Genes (6): ICAM5, GNB2, PIK3AP1, ZMIZ1, FAP, SDF4
Column: SupplementaryTable5RNAseqGroupAvs118.xlsx-GSEA-GO-Unnamed_278
Caption: The PBMC transcriptome data from the CF (**Supplementary Table 5**)

Genes (6): TNIP1, ATG16L2, PILRA, BLOC1S6, PPP1R15B, GATA1
Column: SupplementaryTable5RNAseqGroupAvs118.xlsx-GSEA-GO-Unnamed_279
Caption: The PBMC transcriptome data from the CF (**Supplementary Table 5**)

Genes (6): SART1, LOXL1, KMT2D, WDR45B, LIN7A, SMPDL3B
Column: SupplementaryTable5RNAseqGroupAvs118.xlsx-GSEA-GO-Unnamed_280
Caption: The PBMC transcriptome data from the CF (**Supplementary Table 5**)

Genes (6): PIM2, KMT2B, TNFAIP2, SAMSN1, MAP1LC3B, ALPK1
Column: SupplementaryTable5RNAseqGroupAvs118.xlsx-GSEA-GO-Unnamed_281
Caption: The PBMC transcriptome data from the CF (**Supplementary Table 5**)

Genes (6): IVNS1ABP, TIFA, FNIP1, ESRRA, TAGLN2, MAP1LC3B2
Column: SupplementaryTable5RNAseqGroupAvs118.xlsx-GSEA-GO-Unnamed_282
Caption: The PBMC transcriptome data from the CF (**Supplementary Table 5**)

Genes (5): WDFY3, PRELID1, TFE3, BAIAP2L1, TREML4
Column: SupplementaryTable5RNAseqGroupAvs118.xlsx-GSEA-GO-Unnamed_283
Caption: The PBMC transcriptome data from the CF (**Supplementary Table 5**)

Genes (6): H4C4, GJB6, AP5B1, PANX2, LST1, UBE2D1
Column: SupplementaryTable5RNAseqGroupAvs118.xlsx-GSEA-GO-Unnamed_284
Caption: The PBMC transcriptome data from the CF (**Supplementary Table 5**)

Genes (6): NR1I3, RCN3, DNAJB9, PGAP6, H4C3, MUC5B
Column: SupplementaryTable5RNAseqGroupAvs118.xlsx-GSEA-GO-Unnamed_285
Caption: The PBMC transcriptome data from the CF (**Supplementary Table 5**)

Genes (6): ICAM3, SLC15A3, H4C8, ASTL, CMPK2, PFKFB2
Column: SupplementaryTable5RNAseqGroupAvs118.xlsx-GSEA-GO-Unnamed_286
Caption: The PBMC transcriptome data from the CF (**Supplementary Table 5**)

Genes (6): EPG5, LRRC17, GLUL, ARID3A, NFKBIB, PIK3R5
Column: SupplementaryTable5RNAseqGroupAvs118.xlsx-GSEA-GO-Unnamed_287
Caption: The PBMC transcriptome data from the CF (**Supplementary Table 5**)

Genes (6): ATG2A, ALPL, H3-3B, TRAFD1, NADK, GNA13
Column: SupplementaryTable5RNAseqGroupAvs118.xlsx-GSEA-GO-Unnamed_288
Caption: The PBMC transcriptome data from the CF (**Supplementary Table 5**)

Genes (5): GK, COXFA4L3, HSH2D, TREM1, GPR27
Column: SupplementaryTable5RNAseqGroupAvs118.xlsx-GSEA-GO-Unnamed_289
Caption: The PBMC transcriptome data from the CF (**Supplementary Table 5**)

Genes (58): OSGIN1, ENDOU, IL17C, CMTM1, CXCL8, SEMA7A, TOR2A, SEMA4A, IL1B, GRN, SEMA4D, OSM, CHGA, VEGFA, CMTM6, SEMA3B, PLAU, SECTM1, GHRL, ADM, IL1RN, TNFSF13, CSF1, CXCL1, S100A6, TNFSF13B, CCN3, EDN1, NAMPT, CMTM2, HAMP, CCL19, FGF13, IL27, PROK2, TG, CKLF, SEMA3C, MDK, GMFG, INHBB, TNFSF10, TNFSF14, GDF15, TGFA, LTB, CCL3, IFNL1, SLIT1, ADM2, TGFB1, CXCL16, JAG1, LTBP2, BMP2, TNF, SEMA4B, TYMP
Column: SupplementaryTable5RNAseqGroupAvs118.xlsx-Gene_family_analysis-Unnamed_1
Caption: The PBMC transcriptome data from the CF (**Supplementary Table 5**)

Genes (234): HMGA1, ZNF117, NFE2L2, BAZ2A, BMAL1, RFX2, TFEB, SUPT5H, GTF2F2, SRA1, STAT3, MED16, ZNF552, ETV5, FOS, ZNF200, PCGF3, CORO1A, SRF, PTTG1IP, ARID5A, MAML3, SIAH2, CHD4, PHTF1, KIAA0040, ATF6B, CASZ1, KLF4, PHRF1, CREB5, MNT, BAZ1A, TBC1D10B, SNAPC2, NFKBIE, KAT7, NFIC, ZBTB7B, ETV4, ZBTB48, ARID3A, MAPK8IP1, ZNF250, KLF16, TRIM22, TRIM25, TSHZ3, REL, MEFV, KMT2D, E4F1, CNPY3, NCOA2, CREBBP, MAFK, RCOR1, SUPT4H1, ZBTB7A, RLF, ANP32A, RNF24, RFX1, GATA1, MTF1, IRF9, RNF10, BRD4, ZKSCAN5, BCL3, HDAC4, CIC, MEF2D, STAT5B, ETV7, BANP, ZNF274, TAF13, NFKB1, ZNF324, AFF1, KLF6, CDK7, NFKBIB, FOXO3, ZNF219, ZNF222, MSRB2, NFYC, RARA, MAFF, CBX6, ESRRA, DTX2, ZNF136, TSC22D3, RERE, FOXO4, PML, ZBTB43, LYL1, BATF, RNF112, IER2, TSC22D2, CREB3, ATF3, MORF4L2, THRAP3, PLAGL1, MXD1, EPAS1, BCLAF1, TULP2, CIRSR, HIF1A, RBPJ, STAT1, EP300, NR3C1, POU5F2, HLX, BCL6, ZNF230, BACH1, NR1I3, IRF2, PLAGL2, JARID2, RELB, RELA, RNF13, GLI1, NR6A1, VDR, ZNF473, TAF10, TFE3, KDM5C, RCVRN, MLLT1, NUFIP2, STAT2, RXRA, KLF5, ETV3, CBX4, ZNF213, AFF4, DDIT3, PRDM5, RLIM, ISL2, NCOA1, ZFPL1, BHLHE40, POU5F1, LITAF, TRIOBP, ZFAND3, IRF1, PBX2, ZNF267, SAMD4B, SNAI3, NFIL3, ALYREF, FOSL2, RFXANK, ERF, ZNF414, GTF2F1, TMEM259, ETS2, SREBF1, USF1, ZNF746, CEBPB, GTPBP1, ZNF281, IRF5, NMI, ZBTB17, NFE2, CHD1, E2F3, MXD3, ARID3B, DCP1A, ZNF319, GCM1, MED15, NFYA, SOX6, WDR45B, ZFAND6, JUNB, TSC22D4, MAFG, ELF4, BATF3, BAZ2B, ZFP36, STAT5A, BRD2, KLHL21, HIVEP1, DRAP1, KAT5, PRDM8, IRF7, ZFX, SERTAD2, ZNF516, NFKBIA, TRIM26, HOXA2, ECD, GLIS2, NFKB2, SAP30BP, NR1H2, TMF1, KLF10, ZNF646, ETV6, MED26, PER2, TRIP6, SPI1, PPARD, MED12, NFAT5, ELF1
Column: SupplementaryTable5RNAseqGroupAvs118.xlsx-Gene_family_analysis-Unnamed_2
Caption: The PBMC transcriptome data from the CF (**Supplementary Table 5**)

Genes (7): HOXA2, POU5F1, PBX2, ISL2, TSHZ3, HLX, POU5F2
Column: SupplementaryTable5RNAseqGroupAvs118.xlsx-Gene_family_analysis-Unnamed_3
Caption: The PBMC transcriptome data from the CF (**Supplementary Table 5**)

Genes (105): IL4R, TLR10, CXCR1, SELL, TNFSF13, TNFRSF8, ITGAD, TLR4, TLR1, TNFSF14, LAMP1, SIGLEC5, TLR2, CD14, LILRA6, IL18RAP, BST1, LAMP3, ENTPD1, BST2, TNFSF13B, SEMA7A, CD7, JAG1, ITGB2, PTPRC, MCAM, TFRC, CEACAM3, TNFRSF9, PLXNC1, FAS, LILRB3, LILRB2, FCGR1A, MME, IL2RG, CD93, ITGA1, CD82, SIGLEC9, TNFRSF1B, GGT1, IL6R, TNFRSF1A, ITGAX, SELPLG, CSF2RB, FUT4, ICAM3, CD58, LILRA5, PDCD1LG2, PDCD1, FCAR, ITGAM, PTPRJ, TLR8, ALCAM, CD46, TLR6, IL10RB, F11R, ADGRE5, CD274, ICAM1, PLAUR, TNFRSF4, LAMP2, ITGB4, IFNGR1, IFITM1, TNFRSF10C, CD177, CXCR3, SIRPA, IL13RA1, CD53, FCGR2A, ADGRE2, GYPC, LILRA2, ADAM17, SEMA4D, IL1R1, CD59, ANPEP, IL12RB1, IL1R2, CD300A, IGF1R, CR1, TNFSF10, TLR9, CD37, CD55, C5AR1, CD63, IGF2R, CEACAM1, IL17RA, IL18R1, BSG, SIRPB1, CSF3R
Column: SupplementaryTable5RNAseqGroupAvs118.xlsx-Gene_family_analysis-Unnamed_4
Caption: The PBMC transcriptome data from the CF (**Supplementary Table 5**)

Genes (125): CSNK1D, MAPK6, CAMKK2, MAP3K5, CAMK1G, SLC67A1, MAP2K2, RPS6KA5, BRAF, MAP3K11, IRAK3, CDK19, ULK1, RPS6KA1, SGK3, PDPK1, RIPK1, STK35, CDC42BPG, LIMK2, CDK17, CAMKK1, NUAK2, EPHB1, TRPM6, STK40, MKNK2, ALPK1, NEK6, MAK, LRRK2, SGK1, MKNK1, DAPK1, CSK, PIM1, PIM2, SRPK2, OXSR1, ROCK1, GRK6, TBK1, TWF2, CSNK1A1L, PRKACA, CDKL5, PDK1, BRD4, RIPK2, MAP3K3, MAP2K3, CDK14, ERN1, CAMK1D, CDK16, GUCY2C, MARK2, TEC, CSNK1A1, MAST3, PLK3, FES, NRBP1, MAPK3, STK4, IGF1R, KSR1, IRAK2, TNK2, BRD2, MAP4K4, LMTK2, MAP2K6, SIK3, CDK7, BMX, SNRK, PHKG2, MAP2K7, ALPK3, GRK2, CDK11A, MAP3K8, LYN, TYK2, LRRK1, TESK2, PINK1, STK17B, STK10, SLK, MAPK13, LMTK1, MAPK14, PAK1, DCLK3, CHUK, HCK, TRIB1, PKN2, ARAF, CAMK2G, FGR, MLKL, MAPKAPK2, STK38L, CSNK1G2, RAF1, PRKD2, HIPK1, DAPK3, PIM3, SCYL1, AKT1, MAP3K2, BCKDK, DAPK2, LIMK1, RIOK3, PRKCD, LATS2, EIF2AK2, PTK2B, CLK3, SRPK1
Column: SupplementaryTable5RNAseqGroupAvs118.xlsx-Gene_family_analysis-Unnamed_5
Caption: The PBMC transcriptome data from the CF (**Supplementary Table 5**)

Genes (151): BRICD5, STEAP3, NEK2, OAF, FUOM, TMEM51, TNFRSF12A, DDIT4, IL10, TMEM119, IGFBP7, LDLR, MTUS2, KLF10, GPR146, DCTN6, GADD45A, ZBTB43, TXNDC11, STAC, LGI4, SMAD7, CENPU, EMP1, FFAR4, GAS2L3, CLEC18B, DUSP4, DEPDC1, MUC19, CHST13, LDHD, PDE4D, GALNT5, RAB34, TUBB6, TINCR, EHMT1, NCAPG, FLVCR2, HES1, SHCBP1, FNDC7, UPP1, KIFC1, JPH4, CDCA2, RAPSN, MUC1, B4GALT2, BTNL3, SH3PXD2B, NT5DC2, MORN2, SPRED2, SLC26A5, TAMALIN, PLAAT5, PBK, SAMSN1, ADGRE1, TOMM40L, BNC2, SEMA6B, P2RY2, CHEK1, PER1, SH3D19, VSIG4, CDKN1A, ID2, ID1, CERCAM, NTRK1, CD177, PRR7, DHCR24, SLC1A4, COLEC12, S100A10, APOA2, JAG1, PHLDA1, HRH4, RELL1, CEBPA, CLCF1, EDN3, IFI27, PDGFRB, SLC7A5, PRG2, CATSPERD, ADGRE2, CYP1B1, SDC4, INSRR, MN1, ESPL1, BFSP2, FAM151A, ADAM9, PLTP, CYSLTR2, FBN1, HMGB3, NAB2, C17orf58, NIBAN2, LGALS3, HASPIN, SPON2, ENC1, FAM124B, GRB10, USP46, NECTIN4, FBP1, CDCA7, COL13A1, DDX43, CDK1, ARRDC4, SFTPD, HIC1, ZNF697, MAP1B, NCAPH, TNFSF11, GRM2, HMOX1, MYBL2, RRM2, RTL8B, RASAL2, CCL27, ARVCF, TKTL2, RGS13, JUN, SLC35E4, ELL2, TTC9B, RHOU, S1PR2, THBD, TBC1D12, KCNN3, BHLHE40, MTHFD2, MGP
Column: SupplementaryTable2RNAseqGroupDE.xlsx-upegulated_gene-List_of_upregulated_genes_cutoff_5_value_and_1_of_log2FoldChange
Caption: These were compared to four highly exposed seronegative individuals (Group E) (Fig. 1b and **Supplementary Table 2**)

Genes (73): IFIT2, CBR3, ATP8A2, FAM227A, SHISA2, ZNF677, ADAMTS16, CPEB1, GDF9, C16orf89, GNAL, MAP7D2, SLC22A17, BTLA, H3C4, GDAP1L1, ZNF239, MTUS1, CDH4, HEPH, LCA5, TRABD2A, RARB, ZNF572, CKMT2, ACVR2B, GAS2, LRRN3, FHDC1, FAM86B1, SLC16A10, DNAH6, SMARCA1, LCN10, TMEM220, OBSCN, TMEM252, ZNF157, BTNL8, ZNF681, ARMC9, HYKK, USP44, MEIS1, XG, GK, LDLRAP1, SERPINE2, TMEM272, NT5E, NAPSA, KCNJ15, NUP62CL, PDE9A, CA6, C21orf140, DISP2, FUT2, TNFAIP6, ADAMTS6, DEPDC4, SSTR3, AMIGO1, TIAM2, NOG, FAM171A1, SLC38A11, MPPED2, ATG9B, RLN2, DSC1, CXADR, ENTHD1
Column: SupplementaryTable2RNAseqGroupDE.xlsx-downregulated_gene-List_of_downregulated_genes_cutoff_5_value_and_1_of_log2FoldChange
Caption: These were compared to four highly exposed seronegative individuals (Group E) (Fig. 1b and **Supplementary Table 2**)

Genes (9): SMAD7, SLC7A5, BHLHE40, CDK1, CDKN1A, DDIT4, JUN, JAG1, LDLR
Column: SupplementaryTable2RNAseqGroupDE.xlsx-GSEA-hallmark-Unnamed_6
Caption: These were compared to four highly exposed seronegative individuals (Group E) (Fig. 1b and **Supplementary Table 2**)

Genes (13): PDGFRB, THBD, MUC1, DDIT4, TNFRSF12A, CDKN1A, CDK1, JUN, ID1, EMP1, GADD45A, ESPL1, SLC7A5
Column: SupplementaryTable2RNAseqGroupDE.xlsx-GSEA-hallmark-Unnamed_7
Caption: These were compared to four highly exposed seronegative individuals (Group E) (Fig. 1b and **Supplementary Table 2**)

Genes (15): PRG2, P2RY2, SDC4, SLC1A4, KLF10, LGALS3, MTHFD2, ESPL1, GADD45A, CHEK1, PHLDA1, JUN, SLC7A5, PDGFRB, LDLR
Column: SupplementaryTable2RNAseqGroupDE.xlsx-GSEA-hallmark-Unnamed_8
Caption: These were compared to four highly exposed seronegative individuals (Group E) (Fig. 1b and **Supplementary Table 2**)

Genes (15): JAG1, HMOX1, SMAD7, CDKN1A, CHEK1, ID2, IL10, GADD45A, MTHFD2, HMGB3, RRM2, TNFRSF12A, BHLHE40, SLC1A4, MUC1
Column: SupplementaryTable2RNAseqGroupDE.xlsx-GSEA-hallmark-Unnamed_9
Caption: These were compared to four highly exposed seronegative individuals (Group E) (Fig. 1b and **Supplementary Table 2**)

Genes (12): IL10, LDLR, SDC4, HMGB3, BHLHE40, PDGFRB, ADGRE1, HMOX1, DDIT4, KLF10, MYBL2, ID1
Column: SupplementaryTable2RNAseqGroupDE.xlsx-GSEA-hallmark-Unnamed_10
Caption: These were compared to four highly exposed seronegative individuals (Group E) (Fig. 1b and **Supplementary Table 2**)

Genes (11): ID2, SPRED2, HES1, HMOX1, SLC7A5, LDLR, TNFRSF12A, SDC4, UPP1, MYBL2, MAP1B
Column: SupplementaryTable2RNAseqGroupDE.xlsx-GSEA-hallmark-Unnamed_11
Caption: These were compared to four highly exposed seronegative individuals (Group E) (Fig. 1b and **Supplementary Table 2**)

Genes (10): S100A10, TNFSF11, ID2, DDIT4, FBN1, MTHFD2, FBP1, EMP1, NEK2, P2RY2
Column: SupplementaryTable2RNAseqGroupDE.xlsx-GSEA-hallmark-Unnamed_12
Caption: These were compared to four highly exposed seronegative individuals (Group E) (Fig. 1b and **Supplementary Table 2**)

Genes (7): PHLDA1, RASAL2, MGP, RRM2, CEBPA, SLC1A4, SMAD7
Column: SupplementaryTable2RNAseqGroupDE.xlsx-GSEA-hallmark-Unnamed_13
Caption: These were compared to four highly exposed seronegative individuals (Group E) (Fig. 1b and **Supplementary Table 2**)

Genes (6): STEAP3, DEPDC1, KLF10, LGALS3, PBK, DHCR24
Column: SupplementaryTable2RNAseqGroupDE.xlsx-GSEA-hallmark-Unnamed_14
Caption: These were compared to four highly exposed seronegative individuals (Group E) (Fig. 1b and **Supplementary Table 2**)

Genes (14): S1PR2, CDKN1A, HMOX1, ID2, HES1, PDE4D, CEBPA, NTRK1, PDGFRB, IL10, LGALS3, JUN, TNFSF11, SMAD7
Column: SupplementaryTable2RNAseqGroupDE.xlsx-GSEA-GO-Unnamed_7
Caption: These were compared to four highly exposed seronegative individuals (Group E) (Fig. 1b and **Supplementary Table 2**)

Genes (20): GADD45A, EDN3, PDE4D, SMAD7, SDC4, SFTPD, CDKN1A, PDGFRB, SH3PXD2B, IL10, CLCF1, CDK1, HMOX1, JUN, ID1, TNFSF11, HES1, S1PR2, LGALS3, PER1
Column: SupplementaryTable2RNAseqGroupDE.xlsx-GSEA-GO-Unnamed_8
Caption: These were compared to four highly exposed seronegative individuals (Group E) (Fig. 1b and **Supplementary Table 2**)

Genes (24): ADAM9, USP46, NTRK1, CDKN1A, PDGFRB, SAMSN1, CDK1, TNFSF11, CHEK1, NAB2, VSIG4, SMAD7, IL10, JUN, PER1, PDE4D, HES1, FFAR4, LDLR, S100A10, SFTPD, LGALS3, SPRED2, SDC4
Column: SupplementaryTable2RNAseqGroupDE.xlsx-GSEA-GO-Unnamed_9
Caption: These were compared to four highly exposed seronegative individuals (Group E) (Fig. 1b and **Supplementary Table 2**)

Genes (26): NEK2, TMEM119, JUN, DDIT4, CCL27, S1PR2, HES1, EDN3, MUC1, FBN1, SDC4, HMGB3, CDK1, TNFSF11, IL10, MAP1B, PDGFRB, ID2, PBK, ADAM9, HMOX1, PER1, CYP1B1, SMAD7, VSIG4, CDKN1A
Column: SupplementaryTable2RNAseqGroupDE.xlsx-GSEA-GO-Unnamed_10
Caption: These were compared to four highly exposed seronegative individuals (Group E) (Fig. 1b and **Supplementary Table 2**)

Genes (23): PDE4D, MUC1, JUN, CDK1, CEBPA, HMOX1, PER1, NTRK1, THBD, SDC4, GADD45A, ID1, SMAD7, LDLR, EDN3, PBK, LGALS3, IL10, NCAPH, ADAM9, SFTPD, CDKN1A, ID2
Column: SupplementaryTable2RNAseqGroupDE.xlsx-GSEA-GO-Unnamed_11
Caption: These were compared to four highly exposed seronegative individuals (Group E) (Fig. 1b and **Supplementary Table 2**)

Genes (27): EDN3, ADAM9, SLC26A5, CYP1B1, SDC4, JUN, PDE4D, JAG1, HMGB3, CDKN1A, NTRK1, IL10, CLCF1, THBD, DDIT4, SMAD7, VSIG4, ID1, HMOX1, SPRED2, PDGFRB, HES1, ID2, HASPIN, COLEC12, LGALS3, S1PR2
Column: SupplementaryTable2RNAseqGroupDE.xlsx-GSEA-GO-Unnamed_12
Caption: These were compared to four highly exposed seronegative individuals (Group E) (Fig. 1b and **Supplementary Table 2**)

Genes (29): HMGB3, SFTPD, PDGFRB, JUN, LDLR, EDN3, CDKN1A, CYP1B1, S1PR2, VSIG4, ESPL1, PDE4D, CEBPA, ID1, MAP1B, CDK1, FFAR4, DUSP4, HMOX1, PBK, NIBAN2, SMAD7, TNFSF11, SPON2, HES1, JAG1, MUC19, IGFBP7, LGALS3
Column: SupplementaryTable2RNAseqGroupDE.xlsx-GSEA-GO-Unnamed_13
Caption: These were compared to four highly exposed seronegative individuals (Group E) (Fig. 1b and **Supplementary Table 2**)

Genes (31): NIBAN2, APOA2, KIFC1, S1PR2, KLF10, PDGFRB, MUC1, GADD45A, TMEM119, THBD, LGALS3, SAMSN1, MAP1B, CDK1, SFTPD, PBK, DUSP4, ADAM9, HES1, CLCF1, HMOX1, DDIT4, NEK2, CYP1B1, EDN3, IGFBP7, TNFSF11, VSIG4, JAG1, ID1, SH3PXD2B
Column: SupplementaryTable2RNAseqGroupDE.xlsx-GSEA-GO-Unnamed_14
Caption: These were compared to four highly exposed seronegative individuals (Group E) (Fig. 1b and **Supplementary Table 2**)

Genes (31): COLEC12, GADD45A, MYBL2, SAMSN1, PDE4D, ID1, ID2, CYP1B1, S100A10, MAP1B, PER1, CD177, HES1, EDN3, CDKN1A, S1PR2, NIBAN2, ADAM9, DHCR24, KLF10, SMAD7, LGALS3, CDK1, TNFSF11, LDLR, PDGFRB, SH3PXD2B, VSIG4, JAG1, TMEM119, HRH4
Column: SupplementaryTable2RNAseqGroupDE.xlsx-GSEA-GO-Unnamed_15
Caption: These were compared to four highly exposed seronegative individuals (Group E) (Fig. 1b and **Supplementary Table 2**)

Genes (33): HMGB3, HRH4, S100A10, HES1, FFAR4, CDK1, ID2, FBP1, TNFSF11, LDLR, MUC1, KLF10, EHMT1, PDE4D, ADAM9, RASAL2, NCAPG, SMAD7, THBD, SAMSN1, TNFRSF12A, ADGRE2, COL13A1, SDC4, EDN3, PDGFRB, CEBPA, GADD45A, HMOX1, NTRK1, MAP1B, DDIT4, SH3PXD2B
Column: SupplementaryTable2RNAseqGroupDE.xlsx-GSEA-GO-Unnamed_16
Caption: These were compared to four highly exposed seronegative individuals (Group E) (Fig. 1b and **Supplementary Table 2**)

Genes (37): PDGFRB, LGALS3, NTRK1, ID1, JUN, MGP, SFTPD, SPRED2, EDN3, S1PR2, LDLR, CLCF1, THBD, HES1, TNFSF11, CYP1B1, SHCBP1, CEBPA, GADD45A, PBK, IL10, JAG1, ADAM9, FBP1, SMAD7, RELL1, PER1, CDKN1A, TMEM119, KLF10, USP46, FFAR4, CCL27, VSIG4, SDC4, CHEK1, APOA2
Column: SupplementaryTable2RNAseqGroupDE.xlsx-GSEA-GO-Unnamed_17
Caption: These were compared to four highly exposed seronegative individuals (Group E) (Fig. 1b and **Supplementary Table 2**)

Genes (31): ID1, IFI27, CD177, DDIT4, SLC7A5, SAMSN1, RELL1, MN1, P2RY2, INSRR, MUC1, NEK2, PDGFRB, MAP1B, NTRK1, TNFSF11, CDKN1A, ESPL1, IL10, HRH4, PDE4D, GADD45A, JUN, ADAM9, SMAD7, SDC4, FBN1, EDN3, ID2, DUSP4, HMOX1
Column: SupplementaryTable2RNAseqGroupDE.xlsx-GSEA-GO-Unnamed_18
Caption: These were compared to four highly exposed seronegative individuals (Group E) (Fig. 1b and **Supplementary Table 2**)

Genes (29): HASPIN, PBK, CDK1, LGALS3, PDE4D, ID1, CEBPA, KIFC1, IL10, HMOX1, JUN, ADAM9, ADGRE2, DDIT4, JAG1, NEK2, CLCF1, LDLR, ID2, GADD45A, FFAR4, EDN3, THBD, SLC26A5, CDKN1A, PER1, MUC1, HES1, CCL27
Column: SupplementaryTable2RNAseqGroupDE.xlsx-GSEA-GO-Unnamed_19
Caption: These were compared to four highly exposed seronegative individuals (Group E) (Fig. 1b and **Supplementary Table 2**)

Genes (34): CLCF1, HMOX1, EDN3, DDIT4, LGALS3, GRB10, CHEK1, HMGB3, PDE4D, NCAPH, CDKN1A, HES1, TNFRSF12A, SPRED2, PDGFRB, NIBAN2, ADAM9, FBP1, CATSPERD, KLF10, FFAR4, SAMSN1, RELL1, MYBL2, CYP1B1, CEBPA, THBD, JUN, MUC1, NTRK1, PRR7, FBN1, SFTPD, ID2
Column: SupplementaryTable2RNAseqGroupDE.xlsx-GSEA-GO-Unnamed_20
Caption: These were compared to four highly exposed seronegative individuals (Group E) (Fig. 1b and **Supplementary Table 2**)

Genes (31): CEBPA, MUC1, FBN1, LGALS3, ID2, TNFSF11, PDGFRB, CDK1, JAG1, DUSP4, NIBAN2, VSIG4, LDLR, DDIT4, SDC4, CD177, PDE4D, SHCBP1, NEK2, NTRK1, RHOU, TNFRSF12A, CDKN1A, ENC1, MAP1B, APOA2, SFTPD, IGFBP7, IL10, HRH4, CLCF1
Column: SupplementaryTable2RNAseqGroupDE.xlsx-GSEA-GO-Unnamed_21
Caption: These were compared to four highly exposed seronegative individuals (Group E) (Fig. 1b and **Supplementary Table 2**)

Genes (28): P2RY2, MAP1B, ADGRE2, HASPIN, SLC26A5, ADAM9, SEMA6B, EDN3, DDIT4, NAB2, ID1, SFTPD, THBD, HMOX1, DHCR24, CD177, CLCF1, ID2, ESPL1, TNFRSF12A, LDLR, APOA2, SPON2, NTRK1, PBK, S1PR2, KLF10, SMAD7
Column: SupplementaryTable2RNAseqGroupDE.xlsx-GSEA-GO-Unnamed_22
Caption: These were compared to four highly exposed seronegative individuals (Group E) (Fig. 1b and **Supplementary Table 2**)

Genes (29): CDKN1A, SDC4, TNFRSF12A, CEBPA, SH3D19, SH3PXD2B, NTRK1, COLEC12, SEMA6B, KIFC1, CATSPERD, LGALS3, VSIG4, SAMSN1, NCAPH, S100A10, TMEM119, SPON2, RELL1, THBD, CYP1B1, CLCF1, DDIT4, ADGRE2, PER1, APOA2, SFTPD, DUSP4, ID2
Column: SupplementaryTable2RNAseqGroupDE.xlsx-GSEA-GO-Unnamed_23
Caption: These were compared to four highly exposed seronegative individuals (Group E) (Fig. 1b and **Supplementary Table 2**)

Genes (28): SLC26A5, RHOU, SH3PXD2B, MAP1B, CLCF1, CD177, APOA2, RASAL2, ARRDC4, S100A10, HMOX1, PRR7, FUOM, JAG1, SFTPD, MUC19, HMGB3, SEMA6B, HRH4, SPRED2, PER1, VSIG4, MYBL2, MUC1, ENC1, ID1, NAB2, INSRR
Column: SupplementaryTable2RNAseqGroupDE.xlsx-GSEA-GO-Unnamed_24
Caption: These were compared to four highly exposed seronegative individuals (Group E) (Fig. 1b and **Supplementary Table 2**)

Genes (29): S100A10, CATSPERD, VSIG4, GADD45A, ENC1, P2RY2, CD177, SLC26A5, JUN, ADGRE2, GRB10, BHLHE40, NIBAN2, PER1, CYP1B1, PBK, DDIT4, TUBB6, FFAR4, ESPL1, NCAPG, HRH4, IGFBP7, BTNL3, ARRDC4, HMGB3, NTRK1, FBN1, JPH4
Column: SupplementaryTable2RNAseqGroupDE.xlsx-GSEA-GO-Unnamed_25
Caption: These were compared to four highly exposed seronegative individuals (Group E) (Fig. 1b and **Supplementary Table 2**)

Genes (27): TNFSF11, IGFBP7, SPRED2, KIFC1, ID2, CCL27, GAS2L3, PDGFRB, GRB10, SLC7A5, FBN1, CATSPERD, PDE4D, SEMA6B, NAB2, TUBB6, PER1, PBK, HRH4, CLCF1, PRG2, TMEM119, THBD, FFAR4, ADGRE2, PRR7, MAP1B
Column: SupplementaryTable2RNAseqGroupDE.xlsx-GSEA-GO-Unnamed_26
Caption: These were compared to four highly exposed seronegative individuals (Group E) (Fig. 1b and **Supplementary Table 2**)

Genes (27): EDN3, FBP1, CDCA2, PER1, SMAD7, SEMA6B, GRB10, JAG1, VSIG4, TMEM119, FUOM, RRM2, MYBL2, DEPDC1, CDK1, COL13A1, PRR7, USP46, ARRDC4, STAC, SPON2, SAMSN1, COLEC12, ID2, NIBAN2, ADAM9, BFSP2
Column: SupplementaryTable2RNAseqGroupDE.xlsx-GSEA-GO-Unnamed_27
Caption: These were compared to four highly exposed seronegative individuals (Group E) (Fig. 1b and **Supplementary Table 2**)

Genes (22): SLC7A5, EDN3, THBD, HMOX1, MAP1B, FFAR4, FBP1, GRB10, CERCAM, MUC1, PBK, PHLDA1, NEK2, SDC4, GADD45A, CCL27, TBC1D12, LDLR, HMGB3, NCAPG, DUSP4, COLEC12
Column: SupplementaryTable2RNAseqGroupDE.xlsx-GSEA-GO-Unnamed_28
Caption: These were compared to four highly exposed seronegative individuals (Group E) (Fig. 1b and **Supplementary Table 2**)

Genes (20): HIC1, SLC26A5, USP46, S100A10, MUC1, IL10, TMEM119, GADD45A, JAG1, THBD, NECTIN4, LDLR, SPON2, TUBB6, CDCA2, TNFRSF12A, S1PR2, DHCR24, LGALS3, NCAPH
Column: SupplementaryTable2RNAseqGroupDE.xlsx-GSEA-GO-Unnamed_29
Caption: These were compared to four highly exposed seronegative individuals (Group E) (Fig. 1b and **Supplementary Table 2**)

Genes (18): RASAL2, KLF10, S1PR2, CATSPERD, MUC19, CYP1B1, ARVCF, P2RY2, NAB2, TMEM119, PBK, CCL27, RRM2, S100A10, CHEK1, SFTPD, SPRED2, PRR7
Column: SupplementaryTable2RNAseqGroupDE.xlsx-GSEA-GO-Unnamed_30
Caption: These were compared to four highly exposed seronegative individuals (Group E) (Fig. 1b and **Supplementary Table 2**)

Genes (20): ADGRE1, IFI27, MAP1B, PRG2, PLTP, GADD45A, DUSP4, SH3PXD2B, STAC, P2RY2, GRB10, RELL1, SPON2, RHOU, PHLDA1, SPRED2, CD177, BTNL3, KLF10, COLEC12
Column: SupplementaryTable2RNAseqGroupDE.xlsx-GSEA-GO-Unnamed_31
Caption: These were compared to four highly exposed seronegative individuals (Group E) (Fig. 1b and **Supplementary Table 2**)

Genes (15): APOA2, SLC26A5, SHCBP1, DUSP4, EHMT1, ADGRE2, DEPDC1, KLF10, TNFRSF12A, ARRDC4, ENC1, HIC1, HRH4, S1PR2, TAMALIN
Column: SupplementaryTable2RNAseqGroupDE.xlsx-GSEA-GO-Unnamed_32
Caption: These were compared to four highly exposed seronegative individuals (Group E) (Fig. 1b and **Supplementary Table 2**)

Genes (15): COLEC12, FUOM, FBN1, INSRR, CATSPERD, JPH4, NAB2, RGS13, NIBAN2, SPRED2, CDCA7, CCL27, CDCA2, TBC1D12, SH3D19
Column: SupplementaryTable2RNAseqGroupDE.xlsx-GSEA-GO-Unnamed_33
Caption: These were compared to four highly exposed seronegative individuals (Group E) (Fig. 1b and **Supplementary Table 2**)

Genes (9): DUSP4, DHCR24, SEMA6B, APOA2, GRB10, RELL1, P2RY2, BHLHE40, EHMT1
Column: SupplementaryTable2RNAseqGroupDE.xlsx-GSEA-GO-Unnamed_34
Caption: These were compared to four highly exposed seronegative individuals (Group E) (Fig. 1b and **Supplementary Table 2**)

Genes (9): NAB2, SH3PXD2B, CHEK1, PLTP, FBN1, SLC7A5, STEAP3, IGFBP7, FBP1
Column: SupplementaryTable2RNAseqGroupDE.xlsx-GSEA-GO-Unnamed_35
Caption: These were compared to four highly exposed seronegative individuals (Group E) (Fig. 1b and **Supplementary Table 2**)

Genes (6): USP46, INSRR, ENC1, RELL1, TNFRSF12A, MUC19
Column: SupplementaryTable2RNAseqGroupDE.xlsx-GSEA-GO-Unnamed_36
Caption: These were compared to four highly exposed seronegative individuals (Group E) (Fig. 1b and **Supplementary Table 2**)

Genes (8): PDGFRB, CLCF1, SEMA6B, IL10, EDN3, TNFSF11, JAG1, CCL27
Column: SupplementaryTable2RNAseqGroupDE.xlsx-Gene_family_analysis-Unnamed_1
Caption: These were compared to four highly exposed seronegative individuals (Group E) (Fig. 1b and **Supplementary Table 2**)

Genes (15): ID1, BHLHE40, NAB2, JUN, PER1, HES1, MYBL2, BNC2, CEBPA, KLF10, ZBTB43, HIC1, PRR7, ID2, SMAD7
Column: SupplementaryTable2RNAseqGroupDE.xlsx-Gene_family_analysis-Unnamed_2
Caption: These were compared to four highly exposed seronegative individuals (Group E) (Fig. 1b and **Supplementary Table 2**)

Genes (8): MUC1, TNFSF11, THBD, PDGFRB, CD177, ADGRE2, TNFRSF12A, JAG1
Column: SupplementaryTable2RNAseqGroupDE.xlsx-Gene_family_analysis-Unnamed_4
Caption: These were compared to four highly exposed seronegative individuals (Group E) (Fig. 1b and **Supplementary Table 2**)

Genes (8): PBK, PDGFRB, CDK1, HASPIN, CHEK1, INSRR, NTRK1, NEK2
Column: SupplementaryTable2RNAseqGroupDE.xlsx-Gene_family_analysis-Unnamed_5
Caption: These were compared to four highly exposed seronegative individuals (Group E) (Fig. 1b and **Supplementary Table 2**)

Paper: PMC7523134 (part 6 of 6)
